Paper: PMC8713530
Source: Rummagene, which extracts columns of genes from supplementary tables. Genes are given as human symbols even where the study used another organism, and not in the table's order.

Column: BPA-32-e13011-s002.xlsx-Table_S1-Unnamed_8
Caption: were submitted to targeted next‐generation sequencing using a panel of 131 genes (see Table **S1**)  TABLE S1 Targeted next‐generation sequencing using a panel of 131 genes TABLE S2 Clinical features of the 30 patients with ganglioglioma TABLE S3 Histologic features of the 30 patients with ganglioglioma TABLE S4 molecular characteristics of the 30 patients with ganglioglioma TABLE S5 Chromosomal copy number alterations identified in the 30 ganglioglioma TABLE S6 Clinical and histopathology features of 30 patients with ganglioglioma  Click here for additional data file
Genes (12): ATM SRC CCND2 FLT3 DAXX VEGFA KDM5A ERBB4 PDGFRA H3C3 RICTOR PPM1D
